Paper: PMC5568992
Source: Rummagene, which extracts columns of genes from supplementary tables. Genes are given as human symbols even where the study used another organism, and not in the table's order.

Column: v1.xml-Table_1-Gene
Genes (33): ALB, APOC1, APOC2, APOE, APP, ATP5PD, BCAM, BCL3, BIN1, C1QBP, CBLC, CHRNA2, CLASRP, CLPTM1, EGR1, FBXO46, FOXA3, GEMIN7, HLA-DRA, HLA-DRB1, KRT14, MARK4, MRPL58, MS4A2, MYC, NDUFS3, NECTIN2, PICALM, PVR, RELB, SLC25A11, TOMM40, UBC

Column: v1.xml-Table_2-Gene_symbol
Genes (11): ALB, APP, ATP5PD, C1QBP, EGR1, HLA-DRA, MRPL58, MYC, NDUFS3, SLC25A11, UBC
